Gene lists read by software from the paper's tables and supplementary files (Rummagene). Names were converted to human gene symbols, whatever the organism studied; row order is not kept.

Genes (7): IFI27, IFIT1, IFNA1, IFNL1, IFNL3, ISG15, TRIM22
Column: ijms-26-04686.nxml-Table_2-Gene

Paper: PMC12111392
